Paper: PMC11208572
Gene lists read by software from the paper's tables and supplementary files (Rummagene). Names were converted to human gene symbols, whatever the organism studied; row order is not kept.

Column: 41467_2024_49740_MOESM4_ESM.xlsx-Fig_5-Unnamed_8
Genes (37): ANGPTL4, AREG, CCL20, CXCL1, CXCL12, CXCL2, CXCL8, FGF7, GBP2, IFI27, IGFBP3, IGFBP4, IGFBP5, IGFBP7, IL1A, IL1B, IL33, INHBA, IRF5, IRF6, ISG15, ISG20, LIF, LTBP1, LTBP2, LTBP3, MMP2, OASL, PLAUR, PTHLH, RSAD2, SERPINB2, SERPINE1, SERPINE2, TGFBI, TNFRSF11B, WNT5A
